Source: Rummagene, which extracts columns of genes from supplementary tables. Genes are given as human symbols even where the study used another organism, and not in the table's order.

Genes (8): ISG15, OAS2, IRF7, TNF, CCL5, B2M, TBP, TNFRSF11A
Column: mmc1.pdf-1-Gene_ID

Genes (17): ARTN, CCL4, KITLG, TNFRSF11B, SIRT2, STAMBP, AXIN1, NRTN, TSLP, CX3CL1, IL10RB, S100A12, CXCL8, CSF1, CCL3, IL18, CDCP1
Column: mmc1.pdf-2-Unnamed_0

Genes (19): CXCL10, CCL20, SULT1A1, CCL8, VEGFA, ADA, TNFSF12, CD274, GDNF, IL17C, IL10, CXCL11, IL7, CCL7, CCL23, OSM, CD244, CD40, TNFSF10
Column: mmc1.pdf-3-Unnamed_0

Genes (20): CCL13, IL20RA, CXCL1, TNFRSF9, CCL2, CD8A, IL17A, CXCL9, CCL25, DNER, CXCL6, CCL19, CCL28, CD5, CD6, IL12B, TGFA, LIFR, FGF19, LTA
Column: mmc1.pdf-4-Unnamed_0

Genes (11): NTF3, LIF, CST5, IL6, HGF, CCL11, CXCL5, TNFSF14, IFNG, TNF, SLAMF1
Column: mmc1.pdf-5-Unnamed_0

Paper: PMC12546688
